Paper: PMC3858247
Gene lists read by software from the paper's tables and supplementary files (Rummagene). Names were converted to human gene symbols, whatever the organism studied; row order is not kept.

Column: pone.0081735.s002.docx-0-Gene_Symbol
Caption: intrinsic pathway. A full list of miRNA predicted gene targets can be found under **Table S1**  Bioinformatics analysis of miRNA targets. List of miRNA gene targets as obtained using TargetScan 5.2 software with a context score threshold of ≤0.(DOCX)  Click here for additional data file
Genes (43): EGFR MYC FOS PIK3R1 MAP2K2 TRAF2 PDGFB FAS E2F2 WNT1 MAP2K1 SMAD4 LEF1 TRAF5 CASP9 FLT3 TCF7 NFKB2 APC2 CDK6 BCL2 CYCS TGFA MDM2 PDGFRA SOS2 CASP3 CCND1 FOXO1 TRAF6 PPARD HGF TRAF3 XIAP PRKCA MET TP53 TGFBR1 FZD1 FASLG AKT2 FADD BCR
